Paper: PMC4930391
Gene lists read by software from the paper's tables and supplementary files (Rummagene). Names were converted to human gene symbols, whatever the organism studied; row order is not kept.

Column: v1.xml-Table_2-Gene_s_or_Region
Genes (25): CLSTN1, MAPT, HOXA7, WFDC2, VILL, FGF13, LGALS3, TOX2, APC, TNFRSF10C, AOX1, CA3, ARL9, GPRASP1, EBF1, PON3, SLC2A2, ACSS3, ZSCAN12, CLDN5, SEMA6C, GFRA3, GPR150, EVC2, SYCP2L
